Source: Rummagene, which extracts columns of genes from supplementary tables. Genes are given as human symbols even where the study used another organism, and not in the table's order.

Genes (8): KCNIP2, MAPDA, HPCAL1, GSTZ1, CBLB, RPL7L1, HOXC8, IDH2
Column: v1.xml-TABLE_E1-Gene_Name

Genes (6): NRSN2, ATP23, JCHAIN, CTSL, MGST1, SEL1L3
Column: v1.xml-TABLE_E2-Gene_Name

Genes (8): TSSC4, NR5A1, GALNT11, TRIM24, CD81, AMTN, CANX, PPP1R7
Column: v1.xml-TABLE_E3-Gene_Name

Genes (6): IL4, KIF3A, STK17A, SYT5, CANX, PEX5L
Column: v1.xml-TABLE_5-Gene_Name

Paper: PMC8792507
